Paper: PMC3771955
Source: Rummagene, which extracts columns of genes from supplementary tables. Genes are given as human symbols even where the study used another organism, and not in the table's order.

Column: 2943.nxml--Unnamed_0
Caption: PES1, NOP52, RRP1B, NOM1, NOL1, and SENP3 (Supplemental Figure S4, C–E and G–I, and **Table 1**)  Spatio-dynamic profile of nucleolar proteinsSymbolRPA194RPA40RPA16RPA43FBLGAR1Nopp140B23NOL1NOM1NOP52PES1RPL27RRP1BSENP3
Genes (13): FBL, GAR1, NOM1, NPM1, PES1, POLR1A, POLR1C, POLR1D, POLR1F, RPL27, RRP1, RRP1B, SENP3
